Paper: PMC7190371
Gene lists read by software from the paper's tables and supplementary files (Rummagene). Names were converted to human gene symbols, whatever the organism studied; row order is not kept.

Column: pone.0232280.s008.docx-0-Unnamed_0
Caption: S7 and **S8**  Significant associations of diffuse fibrosis (extracellular volume) on CMR with other plasma biomarkers.(DOCX)  Click here for additional data file
Genes (5): GDF15, MMP2, MMP3, MMP7, NPPB
